Paper: PMC9372250
Source: Rummagene, which extracts columns of genes from supplementary tables. Genes are given as human symbols even where the study used another organism, and not in the table's order.

Column: 43141_2022_405_MOESM2_ESM.doc-0-Target_Gene_Symbol
Caption: Three among these genes (MIR4437 , MIR548AE1 , and MIR561) that reside within **2**  Additional file 2: Supplementary Table 2. List of target genes of MIR4437, MIR548AE1 and MIR561 encoded miRNAs
Genes (98): ACBD3, ACTR2, ACVR2A, ACVR2B, APC, APPBP2, ARHGAP29, ARID4A, ARIH1, ATF7IP, B3GALNT2, B3GALT2, B4GALT4, BDP1, CADM2, CCDC85A, CEBPB, CELF2, CNTN1, CPEB1, CPEB4, CREBRF, DAG1, DCBLD2, DDA1, DNMT1, DYRK2, ECT2L, EDIL3, ELAVL1, EPG5, ETNK1, FAM135A, FHDC1, FZD3, GFPT1, GNG13, GPC6, GTF2A1, HAPSTR1, HECTD2, HERPUD2, HNRNPR, IKZF2, IQGAP2, IWS1, KANSL1L, KCTD12, KDM5B, KLHL14, KPNA4, MAP3K2, MAPK6, MED13, MED14, MYC, NAB1, NEK7, PAN3, PCNX1, PDS5B, PHC3, PRKAA2, PRMT3, PRSS8, PTBP2, PTGFRN, PTPRK, RBM27, RBMS3, RBPJ, RC3H1, RETREG1, ROBO1, RORA, RPS6KA3, RSBN1, SKIL, SLC12A1, SLC4A4, SOCS6, SOS2, SOX6, STRN3, SYNCRIP, TET2, TJP1, TM7SF3, TMEM181, TNRC6B, TUT4, TVP23B, TVP23C, VGLL3, ZC3H12C, ZEB2, ZNF148, ZNF326

Column: 43141_2022_405_MOESM1_ESM.doc-0-Gene
Caption: these two PPI networks obtained through IMEx and STRING interactome databases summed up to **1**  Additional file 1: Supplementary Table 1. List of interacting proteins in the network shown in Fig. 1
Genes (180): ACO1, ACTA1, ACTC1, ACTN2, ACTN3, AHCYL1, AKT1, AMOT, ANKRD1, APC, APPL1, ARRB1, ARRB2, ASH2L, ATP6V1B1, C1QTNF9, CALM1, CANX, CAPN3, CDC42, CDC5L, CDK2, CEP63, CLIP4, CNIH4, COPS4, CORO1B, CPSF7, CUL1, DDB1, DDX3X, DDX46, DHCR7, DISC1, DNAJB5, DNAJB6, DSTN, DTNBP1, DYNC1H1, DYSF, ECEL1, ECPAS, EIF4A3, ELAVL1, ELN, EMD, EPB41, ERGIC1, ERGIC3, ESR1, ESRRA, FAF2, FBN2, FBXO2, FBXO6, FHL1, GFI1, GNAI2, GOLGB1, H2AX, HAP1, HECTD1, HIGD1A, HNF4G, IST1, ITGA2, KLHL14, KLHL41, LAMTOR5, LIN37, LMNA, LRRC7, LRRK2, MAGOH, MAST2, MATN2, MCC, MEOX2, MRPL11, MRPL32, MRPL58, MUSK, MYBPC1, MYBPC2, MYH1, MYH10, MYH11, MYH13, MYH2, MYH3, MYH4, MYH6, MYH7, MYH8, MYH9, MYL1, MYL11, MYL12B, MYL2, MYL3, MYL4, MYL5, MYL6, MYL6B, MYL9, MYLK, MYOM1, NCF1, NDEL1, NDUFV1, NEB, NONO, NOP56, NUDT3, OPTN, PCLAF, PDLIM7, PHB2, PIEZO2, PPP1R7, PPP2CB, PRKCD, PRKD3, PTEN, PTPA, RORB, RRAD, SCYL2, SF3B2, SGCG, SH3BP5, SKIL, SMURF2, SNAPIN, SNCA, SNUPN, SOD2, SP1, SPEN, SRXN1, STAM, STMN1, STON2, SULT1A1, SUN1, SUN2, SYNE1, TAF15, TERF2, TNIK, TNNC1, TNNC2, TNNI1, TNNI2, TNNI3, TNNT1, TNNT2, TNNT3, TOMM7, TOR1A, TOR1AIP1, TOR1AIP2, TOR1B, TOR3A, TP53RK, TP63, TPM1, TPM2, TPM3, TPM4, TRIM63, TSG101, TTN, TULP3, UBC, UQCRFS1, USP19, USP25, WASL, ZFYVE9

Column: 43141_2022_Article_405.nxml--Associated_gene
Caption: genes for DA10 by retrieving the list of genes that reside within 2q31.3–q32.1 (Table **5**)  List of the genes at 2q31.3–q32.1 on human chromosome 2CWC22SCHLAP1UBE2E3LINC01934MIR4437ITGA4CERKLNEUROD1ITPRID2PPP1R1CPDE1ADNAJC10FRZBNCKAP1DUSP19NUP35MIR548AE1ZNF804ALOC105373782FSIP2FSIP2-AS1LINC01473ZC3H15ITGAVFAM171BZSWIM2CALCRLTFPILINC01090MIR561GULP1
Genes (15): ECEL1, ERGIC1, FBN2, LGI4, MYBPC1, MYH3, MYH8, MYL11, PIEZO2, SCYL2, SYNE1, TNNI2, TNNT3, TOR1A, TPM2

Column: 43141_2022_Article_405.nxml--Gene
Genes (8): ATP6V1B1, CLIP4, DYSF, ECEL1, KLHL41, PPP1R7, PRKD3, TTN

Column: 43141_2022_Article_405.nxml--Gene_name
Genes (22): CALCRL, CERKL, CWC22, DNAJC10, DUSP19, FAM171B, FRZB, FSIP2, GULP1, ITGA4, ITGAV, ITPRID2, NCKAP1, NEUROD1, NUP35, PDE1A, PPP1R1C, TFPI, UBE2E3, ZC3H15, ZNF804A, ZSWIM2
